Gene lists read by software from the paper's tables and supplementary files (Rummagene). Names were converted to human gene symbols, whatever the organism studied; row order is not kept.

Genes (11): NOCT CYCS PMAIP1 MCL1 SOD2 PDK4 ARG2 IFI27 SLC25A25 TSTD1 SLC25A33
Column: qfaf049.nxml-Table_1-FB

Genes (6): PMAIP1 PDK4 SOD2 TMEM70 SLC25A25 SLC25A44
Column: qfaf049.nxml-Table_1-EC

Genes (15): SLC25A44 BCO2 CKMT2 MTRF1L CRY1 EFHD1 GPAT2 LETM2 SLC25A33 SLC25A25 MTHFD2 MCL1 NOCT ARG2 UCP2
Column: supplementary_tables_qfaf049.docx-1-Gene_name

Genes (15): ACSL6 TMEM70 IFI27 PPIF PMAIP1 OXCT2 SLC25A19 SLC25A4 KMO SOD2 COX4I2 NEU4 BCL2A1 DMPK MAOB
Column: supplementary_tables_qfaf049.docx-1-Unnamed_1

Genes (15): DDX28 ACSM5 SARDH TOMM34 ACSM3 CPT1A CMPK2 AGPAT4 BCL2L11 MSRB3 ARMCX1 CYCS PDK4 SETD9 ABCD2
Column: supplementary_tables_qfaf049.docx-1-Unnamed_2

Genes (15): CA5B NUDT8 ISCA1 ACOT11 NFS1 NUBPL PGAM5 BOK PMPCA LYRM4 TFB2M TRMT10C MTHFD2L PRELID2 NSUN4
Column: supplementary_tables_qfaf049.docx-1-Unnamed_3

Genes (13): CLPB ALAS1 MRPL41 LARS2 SLC25A20 AMACR PNKD SLC25A21 TSTD1 PDK3 NT5DC3 FASTKD1 PTCD3
Column: supplementary_tables_qfaf049.docx-1-Unnamed_4

Paper: PMC12276377
